Paper: PMC11739515
Gene lists read by software from the paper's tables and supplementary files (Rummagene). Names were converted to human gene symbols, whatever the organism studied; row order is not kept.

Column: 42003_2025_7503_MOESM2_ESM.xlsx-Fig_S4_source_data-Fig_S4A
Genes (9): CLDN7, CLK2, CRYAB, GSDMD, IGFBP5, SETSIP, SOD2, TIGIT, TPRG1
